Gene lists read by software from the paper's tables and supplementary files (Rummagene). Names were converted to human gene symbols, whatever the organism studied; row order is not kept.

Genes (6): CBLB, CD58, EVI5, IL7R, KIF1B, PDE4B
Column: OMJ-35-04-1900103.nxml--Genes
Caption: study were designed using the Primer 1 online tool (primer1.soton.ac.uk/primer1.html) and are shown in **Table 1**  All of the primers used in this studyCBLBCD58EVI5HLAIL7RAPDE4BKIF1B

Paper: PMC7374718
